Paper: PMC11903776
Gene lists read by software from the paper's tables and supplementary files (Rummagene). Names were converted to human gene symbols, whatever the organism studied; row order is not kept.

Column: 41598_2025_92390_MOESM1_ESM.pdf-7-Gene
Genes (17): CARMIL2, CNTNAP1, EIF4EBP3, FOXQ1, HSPA4L, LPP, METTL21A, MINDY3, NEIL3, NSG1, PLP2, PTGDR, RUNX1T1, SLC6A20, TTYH1, USE1, XK

Column: 41598_2025_92390_MOESM1_ESM.pdf-8-Gene
Genes (13): ADGRA1, ARHGAP24, CYSLTR1, ELF5, ELFN1, FOXQ1, JAKMIP3, METTL21A, NPAS3, PBDC1, SHC2, USE1, XK

Column: 41598_2025_92390_MOESM1_ESM.pdf-9-Gene
Genes (27): ACOT7, ACTRT2, ADGRB2, ARHGEF10L, CAMK2N1, CAMTA1, CLSPN, DRAXIN, ERRFI1, KAZN, KCNAB2, LRRC47, MORN1, PAX7, PDPN, PEX14, PIK3CD, PLOD1, PPP1R8, PRDM16, PUSL1, TAS1R2, TINAGL1, TNFRSF8, VPS13D, XK, ZNF436

Column: 41598_2025_92390_MOESM1_ESM.pdf-10-ADPRS
Genes (29): BCAR3, CACHD1, CD53, CD5L, CDCP2, CHD1L, CNTN2, CRABP2, CTBS, DENND4B, ELAVL4, EXOC8, FAM163A, FAM78B, FCER1G, IVL, KCNA2, KCNN3, MFSD2A, NIBAN1, PIK3R3, PLXNA2, PRDX1, SEMA4A, TGFBR3, TNR, TTC4, WNT9A, XK

Column: 41598_2025_92390_MOESM1_ESM.pdf-11-RGS7
Genes (22): ADARB2, ARHGAP12, C10orf71, CACNB2, CDHR1, FAM171A1, GAD2, GCSAML, IL2RA, KMO, LRMDA, MARCHF8, NLRP3, OR6F1, PCDH15, PFKP, PLXDC2, POLR3A, SEPHS1, SFMBT2, XK, ZMIZ1

Column: 41598_2025_92390_MOESM1_ESM.pdf-12-RGR
Genes (24): ADAM12, ADGRA1, BAG3, BTBD16, CFAP46, CPXM2, CTSD, CYP2C9, CYP2E1, DENND10, EBF3, INPP5A, MYOF, NAP1L4, OR51G2, PWWP2B, RBM20, RRP12, SLC18A2, SLIT1, TCF7L2, TRIM34, VTI1A, XK

Column: 41598_2025_92390_MOESM1_ESM.pdf-13-PPFIBP2
Genes (28): ABTB2, AMPD3, ANO1, CCND1, CD6, CELF1, DKK3, FGF4, GPR137, KDM2A, KIAA1549L, LRP5, MADD, MAJIN, MARK2, MS4A18, PACSIN3, PPP1R14B, RAG1, RBM14, RBM14-RBM4, SAC3D1, SCGB1D2, SHANK2, SLC3A2, UNC93B1, VWCE, XK

Column: 41598_2025_92390_MOESM1_ESM.pdf-14-INPPL1
Genes (15): ARHGAP42, B3GAT1, CACNA1C, DLG2, MAML2, NTM, PAK1, PCSK7, PGR, PHLDB1, RNF26, TENM4, TSPAN9, XK, YAP1

Column: 41598_2025_92390_MOESM1_ESM.pdf-15-GALNT8
Genes (29): A2ML1, ABCB9, ANO2, APOLD1, CCDC38, CD9, DRAM1, EID3, ETFBKMT, FOXJ2, FRS2, KRT80, LACRT, LTBR, MGP, MORN3, NCOR2, P2RX4, PAH, PITPNM2, SART3, SCNN1A, SLC4A8, SLC8B1, SOX5, TMEM132C, VDR, WSCD2, XK

Column: 41598_2025_92390_MOESM1_ESM.pdf-16-RIMBP2
Genes (21): ACIN1, AKAP6, BMP4, CRYL1, EDNRB, FAM177A1, GPC5, HNRNPC, KLF5, LHFPL6, MAX, MICU2, NDRG2, RIMBP2, SOS2, SPART, STK24, STXBP6, TGDS, TM9SF2, XK

Column: 41598_2025_92390_MOESM1_ESM.pdf-17-NA_1
Genes (23): ACTN1, ANKRD63, CHGA, CILP, DGLUCY, DIO2, DLK1, FLRT2, HCN4, IRF2BPL, JAG2, KLC1, OTUD7A, PRIMA1, RDH12, RPP25, SLC27A2, SMOC1, SYNE3, TMED3, TMEM266, USP50, XK

Column: 41598_2025_92390_MOESM1_ESM.pdf-18-NA_1
Genes (28): ADAMTS17, C16orf82, C16orf96, CCNF, CLCN7, FUS, IQCK, ITGAX, LMF1, MCRIP2, MESD, METTL26, MVP, NOXO1, NPRL3, NSMCE1, PDIA2, PRKCB, PRSS36, RNF151, RPL3L, SH3GL3, TBL3, TELO2, TICRR, WDR90, XK, ZNF598

Column: 41598_2025_92390_MOESM1_ESM.pdf-19-ZNF423
Genes (24): ABR, ACAP1, BCAR1, CMIP, GAS7, GPS2, HSD17B2, KIAA0513, KIFC3, MTHFSD, PHLPP2, PIRT, PITPNM3, RPL13, SLC52A1, SMG6, SPNS3, TK2, TLCD2, TXNL4B, WDR81, WWOX, XK, ZNF624

Column: 41598_2025_92390_MOESM1_ESM.pdf-20-ZNF624
Genes (28): ABCC3, ACE, ASIC2, C1QL1, CCL2, CNTNAP1, FKBP10, FLII, GPR142, KANSL1, KRT15, LSM12, NEK8, PGAP3, PITPNC1, PPP1R1B, PROCA1, RAB11FIP4, RAB34, SEZ6, SLC16A5, SPOP, TEX2, TNFRSF13B, TOM1L2, XK, ZNF385C, ZNHIT3

Column: 41598_2025_92390_MOESM1_ESM.pdf-21-SLC16A5
Genes (22): CABLES1, CBX4, GAREM1, GREB1L, L3MBTL4, LOXHD1, MFSD11, MGAT5B, NPLOC4, PHLPP1, PIEZO2, PTPN2, RAB31, RAX, RNF152, SLC14A2, SLC16A3, SLC16A5, SMIM5, SOCS6, TIMP2, XK

Column: 41598_2025_92390_MOESM1_ESM.pdf-22-NA_1
Genes (30): APBA3, CDC37, CELF5, CHAF1A, EEF2, GADD45B, HCN2, KANK2, KCNG2, KDM4B, LSM7, MLLT1, MRPL54, NFIC, NFIX, NIBAN3, PDE4A, PTBP1, RAB3D, RPL18A, RPS15, S1PR5, SBNO2, SH3GL1, SPC24, SPPL2B, TPM4, TSPAN16, WIZ, XK

Column: 41598_2025_92390_MOESM1_ESM.pdf-23-GDF15
Genes (30): CEACAM21, CHST8, CRTC1, EGLN2, FGF21, FPR3, FUT1, IGFL4, KASH5, KLK12, NLRP4, PRR12, RCN3, RHPN2, RPS11, SMG9, SNTG2, SYT3, TEX101, TMEM190, TSEN34, XK, ZNF235, ZNF304, ZNF329, ZNF471, ZNF493, ZNF530, ZNF787, ZSCAN5C

Column: 41598_2025_92390_MOESM1_ESM.pdf-24-LINC00570
Genes (25): ADGRF3, AFF3, ANKRD53, BCL2L11, BUB1, CTNNA2, EDAR, EMX1, EN1, IL36B, KCNK3, LTBP1, MFSD2B, MTA3, PPP1R21, PRKCE, SH3RF3, SPRED2, TACR1, TET3, TGOLN2, TMEM178A, VSNL1, VWA3B, XK

Column: 41598_2025_92390_MOESM1_ESM.pdf-25-LINC01854
Genes (22): ABCA12, ANKRD44, CDCA7, COL6A3, GPR39, HAT1, ITGAV, KIF16B, MGAT5, NFE2L2, RAMP1, RBCK1, RND3, SH3BP4, SIRPB2, SLC23A2, SMOX, STK35, TANK, VIL1, XK, ZNF343

Column: 41598_2025_92390_MOESM1_ESM.pdf-26-CPNE1
Genes (19): CBR1, CDH4, DHX35, GDAP1L1, GRIK1, HMGN1, HSPA13, KCNJ6, PREX1, RUNX1, SDC4, SLCO4A1, TSHZ2, XK, ZMYND8, ZNF217, ZNF334, ZNF831, ZNFX1

Column: 41598_2025_92390_MOESM1_ESM.pdf-27-DSCAM
Genes (22): AP1B1, ARVCF, CACNA1I, CARD10, CBX7, COL18A1, CSDC2, DIP2A, DNMT3L, ELFN2, FOXRED2, GRAMD4, KIAA1671, LARGE1, PPARA, PTTG1IP, RPL3, RTN4R, SGSM1, SLC35E4, TOM1, XK

Column: 41598_2025_92390_MOESM1_ESM.pdf-28-LOC284930
Genes (27): BOC, CLASP2, CNBP, CPOX, CRYBG3, FLNB, IL17REL, IL5RA, LRIG1, MITF, NCKIPSD, PDIA5, PLXNB2, PPARG, PRICKLE2, PRKAR2A, RARB, RFTN1, RPSA, RTP3, TAFA4, TAMM41, TF, TUBGCP6, USP19, WNT5A, XK

Column: 41598_2025_92390_MOESM1_ESM.pdf-29-CLSTN2
Genes (24): ABLIM2, AHRR, APBB2, CFAP99, EVC2, FAT1, GABRG1, HERC3, HES1, KDR, PCYT1A, PDGFRA, PHOX2B, PLEKHG4B, RBM47, SRD5A3, TENM3, TMA16, TMEM131L, TMEM44, USP13, WWC2, XK, ZBTB49

Column: 41598_2025_92390_MOESM1_ESM.pdf-30-TPPP
Genes (24): ADRA1B, CAPSL, CCNJL, CD74, CDH10, CEP72, FST, GRIA1, HMGXB3, KCNN2, MYO10, OCLN, PCDHGC4, PDE4D, RNF14, SERINC5, SH3RF2, SLC1A3, SLC22A4, SLC25A48, SLC6A3, TAS2R1, TNIP1, XK

Column: 41598_2025_92390_MOESM1_ESM.pdf-31-TENM2
Genes (32): B3GALT4, BRD2, CPNE5, CSNK2B, DAAM2, DEF6, DOCK2, DSP, ETV7, FKBP5, FLOT1, GPANK1, GPLD1, GRM4, GUCA1A, HK3, HRH2, INSYN2B, IP6K3, KIF6, LCP2, LRFN2, MDC1, NPM1, PHYKPL, PPARD, PPT2, PRRT1, TBC1D22B, TFAP2A, VPS52, XK

Column: 41598_2025_92390_MOESM1_ESM.pdf-32-LOC118142757
Genes (22): ANKMY2, BZW2, CAPN11, CD109, CYTH3, DACT2, ECHDC1, FAM20C, FOXO3, FSCN1, KCNQ5, KLHDC3, MEA1, SDK1, SLC22A2, SLC22A7, SUN1, SYNJ2, TJAP1, TPD52L1, UBE3D, XK

Column: 41598_2025_92390_MOESM1_ESM.pdf-33-LINC02888
Genes (29): ADCYAP1R1, AGK, ATXN7L1, AUTS2, BMPER, ESYT2, FZD9, GIMAP5, GNAI1, HIPK2, IKZF1, LOXL2, MEST, MKLN1, MSRA, MUC17, PALS2, PLXNA4, RELN, SNX13, SORBS3, SRRM3, SUMF2, TNS3, TRIP6, UBE2H, VWC2, XK, XKR6

Column: 41598_2025_92390_MOESM1_ESM.pdf-34-PTK2B
Genes (22): ADAMTSL1, ADGRB1, CHRNA6, ELP3, IKBKB, KCNV1, PRKDC, PTPRD, RIMS2, SCARA5, SDR16C5, SLA, SLC24A2, SLURP1, SULF1, TG, TGS1, TNFRSF11B, XK, XKR4, ZNF251, ZNF704

Column: 41598_2025_92390_MOESM1_ESM.pdf-35-NA_1
Genes (27): ANAPC2, ASS1, C9orf152, CFAP77, CNTFR, DAB2IP, DBH, DENND1A, DNAI1, GABBR2, LPAR1, LRSAM1, MAMDC2, MELK, NOTCH1, PAPPA, PTPA, QSOX2, SECISBP2, SH2D3C, SHB, ST6GALNAC6, TRPM3, TUSC1, VAV2, WDR38, XK

Column: 41598_2025_92390_MOESM1_ESM.pdf-36-STPG3
Genes (26): ARHGAP4, BCOR, CFP, CLCN4, CLCN5, DACH2, DLG3, HAUS7, NHSL2, NKRF, NSMF, NUDT10, NXF3, NXT2, PLP1, RAB9B, RTL9, SH3KBP1, STS, TASL, TLR7, WNK3, XK, XPNPEP2, ZMAT1, ZNF185

Column: 41598_2025_92390_MOESM1_ESM.pdf-37-Gene
Genes (27): ADGRL2, ALG14, BMI1, BSDC1, CFAP144, COMMD3-BMI1, CUBN, FH, FIBIN, FZD8, GRID1, IL22RA1, INPP5A, LRRTM3, MALRD1, NAALAD2, NFYC, NRXN2, PAPSS2, RAB4A, RO60, SMYD3, SORCS1, SVIL, UCHL5, WNT11, XK

Column: 41598_2025_92390_MOESM1_ESM.pdf-38-NA_1
Genes (22): ABTB3, APLP2, CCDC77, CDH24, E2F7, ETNK1, FOXG1, KCNH3, KDM5A, KRT6A, MAML2, OR11H6, POSTN, RAD51B, RDX, RIMBP2, RPAP3, RPH3A, SMIM35, TIMELESS, TMCC3, XK

Column: 41598_2025_92390_MOESM1_ESM.pdf-39-ZFP36L1
Genes (31): ALPK2, BCL11A, C1GALT1C1L, CA10, CASKIN1, CDH13, CDH8, CHD2, EFL1, GCNT3, HSF5, IL21R, IQCH, KSR1, LRRC4B, MAST1, MINK1, NEUROD2, PDE8A, SETBP1, SETD1A, SQOR, ST6GAL2, TLE3, WIZ, XK, ZNF136, ZNF614, ZNF83, ZNF85, ZSCAN18

Column: 41598_2025_92390_MOESM1_ESM.pdf-40-THSD7B
Genes (20): BZW1, CCDC141, CCDC148, CDH4, CDS2, FOXP1, GULP1, KIF3B, KRTAP22-1, KRTAP6-2, LIMD1, MFSD1, MLF1, NIT2, PES1, PHLDB2, POLN, RAMP1, XK, ZFAND2B

Column: 41598_2025_92390_MOESM1_ESM.pdf-41-MAN2B2
Genes (20): CDKAL1, COL19A1, MARCHF11, NDUFAF2, NUP205, OR9A4, PLCXD3, SCIN, SGMS2, SLC13A4, SLC22A23, SMIM20, ST8SIA4, SUN1, TAS2R1, TENM2, TENM3, XK, XKR6, ZSWIM6

Column: 41598_2025_92390_MOESM1_ESM.pdf-42-NA_1
Genes (6): FAM9B, PALM2AKAP2, PHYHD1, STXBP1, TSPAN6, XK
